Gene lists read by software from the paper's tables and supplementary files (Rummagene). Names were converted to human gene symbols, whatever the organism studied; row order is not kept.

Genes (6): DNMT3B, PGK1, VASH1, VASH2, VEGFA, VEGFC
Column: fcell-09-751578.nxml--Unnamed_2
Caption: regulating VEGF, VASH2, and miR138/HIF1α axis. LncRNAs that regulate tumor angiogenesis are shown in **Table 2**  Common lncRNA targets and functions in regulating tumor angiogenesisVEGFVASH2DNMT3BVASH1HIF-1αVEGFAVEGFCKi67PGK1

Paper: PMC8488154
